Gene lists read by software from the paper's tables and supplementary files (Rummagene). Names were converted to human gene symbols, whatever the organism studied; row order is not kept.

Genes (1378): BTG2, NELFE, TBR1, GDE1, MTNAP1, MTFR1, PRMT2IP, BICDL1, C1orf122, NBEA, EVC, WIPF3, ZDHHC12, RAB34, PARP3, NEUROD2, JOSD2, SEPTIN9, ELK3, MRS2, PRMT2, PLXNC1, TMCC3, PDGFRA, GPX7, PRIMA1, PEX6, IL11RA, NEUROG1, NEDD4L, PSD2, REEP1, MAPT, GRAMD1B, MCRIP1, PSRC1, CALU, CHST1, DAPK1, TRAM1, SLC4A8, MARCKS, EYA1, TBC1D9, LRRC4B, SMURF2, PITPNM2, EIF3M, HADHA, MAPK10, PDGFA, IGSF21, LMTK1, PPP1R1A, FAM120A, NABP2, JPH4, ZNF548, SERPING1, PON2, GRM2, PKN3, APLNR, DCTD, S100A16, ACSL3, PPP2R2C, KLHL25, GRIK3, RAP2A, S100A2, SUSD1, AP1S1, GRIP2, LRP12, PRRX1, CUL9, TRIM24, C1orf226, FGF13, HDHD2, UNC119, ZNF775, ATCAY, SYT7, DNAJC5, FHL1, PIP4K2B, CHN1, TBC1D10B, SDC2, TRAPPC14, PPL, DEK, CHGB, APBA2, GTF2H4, CXXC4, MIMS2, TSPAN18, KIF21A, GALNT18, PMP22, KLHL29, PKNOX1, PDZD4, CARMIL1, SERP2, TBC1D30, RNF19B, DAGLA, EHMT2, USP30, CXCR4, PLPPR4, INHBB, AHCYL2, NUP153, ACSL6, PRICKLE2, RPP21, TM9SF1, DLG3, FAM171A2, DCX, CD200, MID1IP1, MTURN, WBP11, DPYSL5, METAP1D, MIDN, CYYR1, GMCL1, MACROD2, TNXB, CSNK2B, RNF144A, FDFT1, APP, SLC9A6, RNF8, GRK2, CEP126, CLNS1A, CLIC1, PLD2, SRCIN1, PCGF2, CTDSPL, ADAMTS6, RSRC1, TSPAN15, FSD1, DHRS4, NOP53, AP1S2, CCNC, MAGI3, SLC22A23, ARCN1, RAB13, MTHFD2, GPR153, TBC1D32, ARL6, HACL2, YPEL1, DTX1, UGDH, MARVELD1, KHDRBS2, DENND2B, ADD2, LAP3, LOXL3, RNF5, B3GAT1, CREB3L2, CA4, ELAVL3, ATN1, SIK3, PRDM8, SPRY2, NECAB3, GPR68, NSF, SELENOP, GLI1, TFAP2A, DERA, CHST10, BOLA1, SLC7A8, ERF, FKBP8, ARL4C, JMY, KPNA5, PDLIM3, FAXDC2, IFT38, LIN7B, CLIP2, TTLL5, UBE2QL1, MDFIC, CNIH2, XBP1, ANKRD13A, COQ8A, CLVS2, ZNF385C, SGCB, GPC6, MFAP1, ROBO2, PSMD3, ADGRV1, SPECC1, ST8SIA2, GPR137C, BMERB1, GGA3, DUSP5, TMEM35B, SENP6, PHACTR3, LHX1, LGALSL, NMNAT2, EBF1, TMEM131L, DDX50, AMBRA1, AMN1, CA14, GXYLT2, RALGPS2, GRK3, SH2B2, ARHGAP1, SHTN1, CDKL1, CARD10, CHPF, FBXO31, UBASH3B, SURF4, DENND5B, RGMA, LBH, DAAM1, SEZ6, CTIF, PDIA4, PICK1, USP35, SPCS3, SH3GL3, CASKIN2, ETV4, KCNJ6, FLRT2, HDAC2, MAPRE2, PDIA3, CLIP3, DAB1, TAMALIN, KCNN1, SPATA20, NIBAN2, PRLR, PIRT, BLCAP, DLGAP1, CYTH1, NKAIN1, SFRP1, RAB3A, PCCA, A4GALT, VSTM4, TMEM158, HK2, ALDH5A1, DISP3, DAP, ATP13A2, MAN2A1, LSR, RREB1, ELAVL2, LARS1, PRNP, RELN, FRRS1L, PSMG4, NID2, ATIC, IQCK, STX1B, H2AJ, RABGAP1L, NKAIN4, GRIK2, C6orf62, CCT7, EXOC3L1, SLC12A7, MAPRE3, TASOR2, NYAP1, IRF2BPL, IQCE, DAGLB, CTDSP1, GNG2, LPIN1, REPS1, ENC1, FBLN1, CHRAC1, FKBP10, MPPED1, SPEG, HDDC2, LEMD1, FNDC4, MGAT5, ESRRG, ADGRG1, RNF182, GALNT7, RAVER2, SIPA1L2, FAM114A1, SLC39A8, SLC25A3, MTMR11, NCAM1, AMIGO1, FGD4, PPFIA3, GPR62, EVI5L, EMILIN3, CHD1L, CLCN2, SLC29A1, ZSCAN26, ARID1B, TOM1L1, CELF4, TPPP3, NTPCR, PTCH1, SEC31A, SPOCK2, TSPAN9, SOHLH2, ROGDI, APC2, B4GALT6, ANO8, MOB1A, GLT1D1, TMEM130, NENF, SLCO2B1, ACVR1, NLGN4X, GABRG2, FOXO3, CORO2B, LDLRAD4, KCNB2, CERK, ZNF292, CYBRD1, RXRB, PNMA8B, SCN3B, SALL2, OSBP2, RFX1, ARRB2, ARHGEF3, RAB36, DCAF13, ANKRD6, TENM4, ZNF821, DARS1, HMX1, TCF7L1, NBPF8, VAMP5, EVL, FXYD6, EDIL3, CCER2, GNG3, CNOT4, LMO2, GOSR2, PLEKHO2, NPAS2, TLK2, THBS4, CFAP300, EXOC2, GRAMD4, ZBTB38, MMP15, IQSEC3, PGS1, ATP1B3, MSN, C1orf216, GPBP1L1, SLC6A8, PCOLCE, TXNDC12, TCEAL5, PHF3, CEP162, RTL8C, STK38, AGPAT5, CRY1, ABTB2, CKS1B, PIH1D1, GOLIM4, PRELID3A, TUBB2A, VPS72, HECTD4, MYT1L, PCYT1B, DCLK1, RUNDC3B, SOCS6, SH3D19, DOP1A, C8orf88, BLACAT1, SACS, SPTAN1, KANK1, LRRC20, SLAIN1, MEIS1, SCRT1, BECN1, CSNK1G1, ZNRF3, MAP2K6, PACSIN2, PTPRO, PFKL, MAFF, CAP2, ZBTB18, FAM131B, FAM221A, TMEM138, ACSF2, CALHM2, RITA1, DPYSL4, MGAT5B, DACT1, GPR162, CNPY1, AMY2B, RTN4R, SOCS2, COLQ, C8orf76, ACTR3B, PIGU, NRIP2, AP2A1, ZNF746, TGFB1I1, TMEM229B, CBX1, METAP1, BMF, SEPTIN5, PHACTR1, EPHB6, FLOT1, ZIC1, COL13A1, ARNT2, ADK, PDZRN3, GPRC5C, COL5A1, GPR173, POC1B, RAB11FIP2, IFT80, LONRF2, PSMG1, DOCK9, DSE, EOGT, TCP1, BCAP31, SUSD2, EN2, ANGPTL2, TRAF3, MRAP2, BAIAP2, ANTXR1, PLCB1, UCHL1, COBLL1, NMT2, PCGF5, PRDX1, PIP4K2C, PAQR3, C1QL1, B4GALT5, PTPRU, SKP2, PREP, NFYB, CDKN1C, CMTM3, RTN4RL2, LZTS3, SNX11, NOMO3, UBE2L6, HDLBP, TAF11, ANKRD54, CCNB1IP1, ATP11C, AGPAT4, SLC16A4, ROR1, SLC12A2, TSPAN5, PAM, SEPTIN3, MTX2, PKM, ST8SIA5, RASSF4, CRIP2, ANKS1B, CNKSR2, ODF2L, ATP6V0E2, PBX1, RIPOR2, ACLY, TM9SF3, ANKRD65, AHNAK, SPNS2, TRIM46, SHC1, DSCAM, KCTD14, DMGDH, SHD, CLDN11, ERP44, CORO7, SNAP91, TMEM265, RFLNA, REEP5, WASF2, CITED1, ATP1A3, EIF3E, ATP6V0A1, PHGDH, NXPH4, LYPLA1, TFDP2, SRI, PURB, CNTN1, NPM1, HMG20B, BRME1, LRRC37B, ZSCAN1, CKLF, KREMEN1, RHOU, ARL6IP1, OSTC, EML4, AIMP1, SLC8B1, SSX2IP, RNF34, AKAP9, RAB35, DPYSL3, BTN2A1, BDH2, LGALS3BP, MYO7B, GOPC, IGSF11, TRIM26, STK17A, LRRC8D, ZNF441, CELF2, SOX13, GALNT10, NBR1, GADD45G, THRA, TMEM169, RBBP9, FAXC, RASGRP2, MSR1, TGFBR3, MTRFR, PDK2, SP2, TSPAN11, TIMP2, BRD7, SEC61A1, RANBP9, ZBTB35, NEK3, TBCK, TMEM165, WBP2, ATP8A2, EXT2, CPLX3, KCTD20, CADPS, SAYSD1, TNFAIP1, EMILIN1, POGLUT1, SORBS1, AKR1C2, NGFR, P4HA1, PCSK2, LPCAT3, GSG1L, SOX9, NRCAM, KLHDC3, GSS, TRIP10, TTC9B, SNN, LHX4, PLEKHF2, VMA12, PRRT4, BRSK1, KLF3, LRFN1, KCNIP2, PHF12, RPN2, FCHSD1, TUBE1, ABCD1, RUNDC3A, PURG, SIX5, MED24, TBCC, NAV2, CACNB1, PPFIA4, DPF3, PGAP4, TMEM144, CILK1, NLK, ABCB9, NPR2, NOVA2, SLC16A1, CHMP6, FAAP100, GADD45A, TSC22D2, PPFIBP2, SNX7, EIF2A, ATXN7, MYRIP, PNRC1, TEAD1, IRX1, C6orf89, NTRK3, MACO1, COQ10A, CAMK2N1, SPRY4, ABCC5, ST6GAL2, OAS3, SCRN2, POU3F2, TMUB2, CAMK1D, TUBB2B, SMPD3, ADISSP, CLMP, ACHE, CELF5, EEF1A1, GUK1, PPAT, PNMA3, CEND1, JAM2, TEX9, JPT1, PAQR8, RASGRF2, ABHD16A, PLXNA2, EML6, PRKX, PEPD, NABP1, SYPL1, CAMSAP3, CCDC28A, TACC2, BPHL, NFIB, SPTLC2, ROBO1, PREX1, TMEM108, MPST, TNIK, EFNB1, SLC50A1, LDLRAD3, STX7, ARID3A, PTCH2, PRR5, VSIG10, DDX31, ERN1, TSPYL4, TLE2, BARHL1, MAK, TMEM94, SH3GL2, PRR3, LGI1, CACNA1F, SMAP1, PHF1, TUBB3, RNF146, RNF112, RYBP, CPNE2, PBX4, EHD1, GORASP2, OSBPL5, AMOTL2, TMED10, ATAT1, ACTL6B, GTF2IRD1, BEND7, MICAL1, IFITM10, TUBB4B, FAM174B, PKP4, GNAI2, PDIA6, CYB561, PLAGL2, TGFB3, AACS, MTRES1, PIP4P2, ATOH8, DLC1, FOXP4, JPH3, MYT1, HM13, DERL1, TANC2, NLRP1, GLDC, GPR12, MIDEAS, NDST3, PLS3, FGFR2, ZC3H12C, SRC, VRK2, VGLL4, BID, UGT8, PTPRK, KIF21B, ILRUN, ASB13, KCTD17, SHROOM2, HMGN5, TMTC4, EIF3H, NFKBIL1, RWDD1, SOX2, NTF3, IBTK, NLGN3, PIANP, DHRS4L2, STIM2, RADIL, PLCH2, VSTM2A, NEK7, PRKAG2, CCSAP, PPP2R5D, FOXO6, ZNF318, CD81, NPNT, LGALS1, MTCL2, PAPSS1, TIGAR, BAMBI, SIAH2, ARHGEF7, TRAPPC6A, GATM, MAP2K3, OTX2, NCKAP5, ABCA1, MFN1, PARG, WSB2, ARHGEF10L, LHFPL2, CDH24, MYRF, SMAD1, AP5M1, CCDC40, CYTH3, ARHGEF4, TRIB1, NUDT10, GINM1, NDRG4, NARF, TMEM132B, PACC1, ACSL4, CCDC136, TES, FAM234B, LIN7A, PPIB, TMX2, PPP2R2B, EPB41L2, NEURL1, NIP7, FAM20C, MSI1, G6PC3, PELI1, LRP8, CAT, FRMD6, AHCY, PAICS, P3H4, PSD3, CDK5R1, GRIA4, TEX2, DENND6B, MED23, TP53INP2, SOX4, TBC1D23, KDM1B, EIF4E, NRN1, ACOX1, SGK1, PCOLCE2, PRCD, VARS2, LRRC55, L3MBTL4, ATF6B, PODNL1, C6orf136, SRPRA, MAP7D1, RGL2, FRS3, PPP3CB, STRIP2, ARVCF, RNASE4, EGFLAM, TPI1, ATOSB, STK33, ZZZ3, PODXL2, USP49, STOM, APMAP, DRAXIN, EPHB4, AK1, EEF2K, RARS1, ECI2, SLC35D2, ZNF503, ZNF621, ARMCX4, SOCS7, ACAA2, PRKRIP1, CDK2AP1, FAM8A1, PTPN5, SCARF2, AFF3, DOK5, NCOA2, ZNF275, SMIM29, TMEM9, MMD2, ATP2B1, GAB1, NDP, CUX2, SULT1C4, ITGA2B, RACK1, PLCL2, ZNF462, TERF2, MYO10, TDP2, CROT, PPP1R9B, ZSCAN9, PHIP, MPC1, SLC25A4, B3GAT3, CLEC2L, BTN3A1, TMEM151B, BASP1, SERBP1, SEL1L3, CLCN4, SMUG1, SLC29A4, GP1BB, CAPS, KLF12, EIF2S3, HIP1R, BDH1, TMT1A, COLGALT2, CXADR, PLPPR3, MCUB, PRKD1, RASL10B, CDKN1B, FAM110B, SHF, STX3, SYNJ1, NDRG3, NDFIP2, RAB5C, PLEKHA6, KCND3, RASSF8, ADAM19, RASGEF1C, LEF1, RHOBTB3, ACY1, TLE1, MTMR2, TRPS1, INKA2, TCF7, CPNE9, DXO, KLF11, GNAI1, KBTBD11, FANCC, TMEM222, IDH1, INSM2, TSPAN31, BAG6, ZNF653, CNP, MAD2L1BP, INPP5F, PPP1R18, CUL1, CXXC5, ATOH1, SLC26A11, HSD17B11, RGL1, RIC1, HINT3, RUSC2, LRRC4, FBN3, UTP14A, ZNF521, PTBP3, MMP2, CRTAP, NOL4, ADCY3, RAB33A, RABGGTB, UNCX, KCTD13, LDHA, ZNF415, DMRTA1, AFMID, GTPBP2, RFTN2, FAM184A, PLBD2, SMIM8, SAMD11, PAX6, GRIN2C, RNF130, SEMA6A, NTN1, HUNK, RIMKLB, BOC, LRRC61, BRPF3, SP110, HYAL1, SATB2, PSAT1, HYOU1, FNBP1, BTBD17, TPBGL, SORBS3, CHN2, NCOA7, AKAP6, ASTN2, TNFSF12, PRRC2A, SDSL, CRB1, HAGH, ABHD14B, KIZ, CPLX1, CHST11, APOL4, TMED7, JARID2, CNR1, SV2A, ARHGAP28, IGDCC3, SSR3, NUCB1, ITSN1, AHI1, PDE1C, COTL1, DPP6, MOK, BSG, DUSP22, GPR161, IDE, KCNJ11, RTTN, ENHO, SEPTIN10, TGFB2, SORBS2, CDK17, NGLY1, PSME3, DUSP26, FAABTP, FEV, DYRK2, TBC1D1, B4GALNT1, SEMA6C, CERS2, TPT1, COL4A5, TXNRD1, FBXO17, TMEM45A, UBE2E2, METRNL, KCTD1, ALKBH4, UBR4, NFIX, GSN, SEC23B, LSM2, RGN, GPR85, UBAC2, MAML3, SYN2, ARHGEF26, SEMA7A, SP1, SH3PXD2B, SPOP, CAPRIN2, TMEM62, TGIF2, FZD7, MFSD11, MAP7D3, FADS1, TULP3, WRN, FRMPD1, FN3K, FBXO2, PIM1, TTLL1, FN3KRP, CLCF1, CABLES1, LYRM2, ZBTB46, MDGA1, EMID1, MEST, HPCA, SSPN, ALKBH2, SLC16A14, YPEL2, DHRS11, SPHK1, ADCYAP1, PDE8A, SLC16A2, CRACD, PPP1R17, DCTN3, ASF1A, ARAP3, TSHZ1, TSPAN17, ABHD14A, MTX3, TP53BP2, ZNF777, ZSCAN18, DLG5, GIT1, RTL5, DCBLD2, HSP90B1, TMEM260, KDM2B, RAPGEFL1, MATCAP2, BRMS1L, SSH1, CSPG5, CABP1, PGM1, ZDHHC22, PGBD5, ATP2B3, DIRAS1, GPRASP1, SLC9B2, CLK3, GPS1, SFXN3, ELAVL4, MTSS1, WHR1, LRP1, DNM1, CTNNA2, CBLB, H3-3B, USP2, SCG5, AIF1L, SAMD14, TMTC2, GLCE, PRKAR2B, TSPO, ETV6, MMP24, UBE2Z, ORAI2, PDE5A, VASH2, TAX1BP1, TCERG1L, MTCH1, YPEL4, DHX8, DPY19L2, RTN1, DYNLL2, PARD6A, CITED2, ZNF385A, METRN, NME3, S100A13, AKIRIN2, FAM220A, ELN, CCDC74A, SBK1, NRF1, COLEC12, TBC1D8, PINX1, AMPH, NAB2, ENO3, METTL1, HHIP, DDOST, ADSL, CDC123, CIPC, LEMD2, C1QTNF4, TMEM35A, PTP4A1, ATP8A1, TLK1, FJX1, BCHE, THBS3, LYRM4, TLE5, SLC17A7, S100A6, LLGL2, RING1, FAM53B, XPOT, STT3A, DMD, RPGRIP1, HSF2, KCTD5, NUDT4, PEX2, SCHIP1, PLTP, SH3BP5, NNAT, MFNG, MAB21L1, NRXN2, SLC13A3, ROR2, TMEM134, PATJ, EEF1B2, TMEM98, CACHD1, RHBDF2, GNAO1, GCNT2, CACNA1A, PRRT2, MYO18A, ABLIM3, GRID1, COQ3, TCEAL7, ALDH1A3, EPDR1, ATP5F1A, FEZ2, DCUN1D2, KLC4, PPFIBP1, SLC20A2, AOPEP, ALG3, FCHO1, NFATC1, LDLRAP1, ASPDH, PTPRN2, ZNF92, KIAA1549L, AXIN2, DIPK1A, RCBTB2, PDE9A, EAF1, MGP, SYT6, LDHB, ATXN7L3, SATB1, MMD, HDHD3, BARHL2, WNK2
Column: pcbi.1008263.s004.csv--Gene
Caption: **S1 Table**  1,399 genes associated with specific medulloblastoma subtypes.(CSV)  Click here for additional data file

Paper: PMC7654754
